Paper: PMC13812275
Source: Rummagene, which extracts columns of genes from supplementary tables. Genes are given as human symbols even where the study used another organism, and not in the table's order.

Column: 43556_2026_667_MOESM1_ESM.pdf-8-Gene_Symbol
Genes (11): HLA-E, CD226, HLA-C, TREML2, CD99, HLA-A, C3, B2M, ITGB1, ICAM2, TREML1
